Paper: PMC13759109
Source: Rummagene, which extracts columns of genes from supplementary tables. Genes are given as human symbols even where the study used another organism, and not in the table's order.

Column: pone.0362885.s001.docx-0-Gene_name
Genes (9): CHGA SOX9 OLFM4 LYZ GAPDH VIL1 LGR5 IL4 IL10
